Paper: PMC2698861 (part 1 of 2)
Source: Rummagene, which extracts columns of genes from supplementary tables. Genes are given as human symbols even where the study used another organism, and not in the table's order.

Column: 1756-9966-28-62-S4.xls-Sheet1-Unnamed_4
Caption: global gene expression patterns between the biliary cancer subgroups. Figure 1d depicts the top **4**  Additional File 4Commonly Differentially Expressed Genes in All Biliary Cancer Subtypes  Click here for file
Genes (128): AATF, ACACB, ACBD3, ACTG2, ADAMTS1, ALDH1A2, ANK2, BCL2L2, BDKRB2, BNC2, BOLA2, BZW2, CAVIN2, CBX3, CCNB2, CD36, CDKN1C, CES1, CFD, CKS2, CLEC3B, CLSTN1, CLU, CNN1, COL4A5, COL4A6, CTSF, DACH1, DDX17, DDX5, DES, DNAJB4, DNAJC9, DOK5, DTL, ECT2, EDEM2, EIF1, EIF2AK1, EMG1, EML1, EPRS1, EXOSC5, FABP4, FBLN1, FEN1, FERMT2, FGFR1, FHL1, FOXF1, FXYD1, GMPS, H1-2, H2AC18, H2BC12, H2BC12L, H2BC5, HNRNPH1, HSPB6, INHBC, ITGA7, JAM2, KLF9, LMOD1, MARCHF3, MCM6, MEIS1, MFAP4, MRPL58, MYOM1, NAP1L2, NFE2L3, NOVA1, NR3C2, NRCAM, NUDT1, NUSAP1, NUTF2, OGN, PARM1, PARP1, PCLAF, PER3, PKD1, PPAT, PPP1R12B, PPP4C, PRKAR2B, PTTG1, PUS3, PYCARD, RACGAP1, RALGAPA1, RBM5, REEP1, RGS2, RHOB, RPS19, RPS6KA2, RRM2, SAC3D1, SAMD4A, SCARA3, SETBP1, SF1, SHMT2, SMARCA2, SNRPD2, SOX17, SPART, SRSF5, STARD13, TLE4, TMSB10, TNS2, TOP2A, TRIB3, TSPYL2, TYMS, UBE2G2, USP1, VPS13D, WDR3, WDR7, WFDC1, YARS2, ZNF423, ZWINT

Column: 1756-9966-28-62-S7.xls-Sheet1-Supplemental_Data_Table_6_Gene_expression_changes_in_regions_of_highest_chromosomal_instability_in_gallbladder_cancer
Caption: in each cancer subtype (See additional files 5, additional file 6 and additional file **7**)  Additional File 7Gene Expression Changes in Unstable Genomic Regions for Gallbladder Cancer  Click here for file
Genes (307): ABCA8, ABCB6, ABCC2, ACADVL, ACOT2, ACOX2, ACTA2, ACTC1, ACTG2, ACTN1, ADAM19, ADAMTS1, ADARB1, ADD1, ADGRA2, AGO2, AHI1, AKAP12, ALDH1L1, ALDH3A2, AMT, ANGPT1, ANKRD40, ANP32E, ANTXR1, ANXA6, AOX1, APBB3, APPBP2, ARIH2, ATP2C1, ATP5PF, AURKB, BCL2L2, BDKRB1, BDKRB2, BIRC5, BNC2, BTNL8, BUB1B, CA4, CALM1, CASP3, CCKAR, CD38, CDCA4, CDO1, CDV3, CENPU, CEP55, CFD, CIRBP, CLDN18, CLEC3B, CLK1, CLU, CNN1, COL4A3, COL6A1, COL6A2, COLGALT1, CTIF, CTSO, CYB561, CYB5A, CYP24A1, CYP2C9, CYP4F11, CYP4F2, DAPK3, DCAF7, DDHD2, DDX24, DDX5, DEPTOR, DES, DHFR, DLK1, DMXL1, DOK5, DPYS, DPYSL2, DPYSL3, DYNC1H1, ECT2, EEF1A1, EIF5A, EMILIN1, EML1, ENC1, EOGT, EPB41L2, EPM2A, EXOSC4, FAM13B, FAXDC2, FBLN5, FBXL5, FBXO5, FERMT2, FGFR1, FHOD3, FIG4, FUT8, FYCO1, GABARAP, GADD45B, GBA3, GGCX, GMFB, GOLGA8A, GPM6A, H2BC12L, H3-3B, HDAC4, HLF, HNRNPH1, HOOK2, HOXB7, HPS1, HSD17B4, HSPB7, HYAL2, IRS1, ITSN1, ITSN2, IVD, JAM2, KANK2, KCMF1, KCNJ15, KCNJ16, KCNMB1, KIF11, KLC1, KLHL2, KLHL3, KPNA2, LAMB2, LIPG, LMBRD1, LMNB1, LPIN1, LRRC59, MAN1A1, MAP1B, MAPRE2, MARCHF3, MBP, MECOM, MEF2C, MEIS1, MFAP4, MIS18A, MOAP1, MPDZ, MPRIP, MRPL12, MRPL58, MXRA7, MYH10, MYLK, NDN, NEK1, NEK9, NFIC, NISCH, NKTR, NME1, NME2, NOP16, NOVA1, NPM1, NR0B2, NR2F1, NT5E, NUSAP1, OSTM1, PABPC3, PAFAH1B1, PAXBP1, PCGF3, PCTP, PDE8B, PDLIM2, PDLIM3, PDZRN3, PELI2, PEX3, PIK3C3, PIK3R1, PINK1, PIP5K1C, PJA2, PLD1, PLN, PLPP1, PLXNB1, PMP22, PNISR, PNMA1, PPP1CB, PRKD1, PRMT2, PTRH2, PTTG1, PURA, PYCR1, RAB15, RALGAPA1, RAPGEF2, RARRES1, RBM25, RBM5, RBM6, RBP1, RCC1, RDH11, REC8, REEP1, RHOB, RNF130, RNF146, RPL8, RPS6KA2, RRM2, RSRP1, RTN1, RUVBL1, RWDD1, SAMD4A, SARAF, SCARA3, SCRG1, SEC63, SERP1, SERPINA1, SERPINA5, SERPINA6, SERPINB5, SETBP1, SFMBT1, SFRP5, SH3BGR, SKP1, SLC14A1, SLC16A5, SLC19A1, SLC22A3, SLC25A28, SLC25A4, SLC39A4, SLC52A2, SMARCA2, SNRPN, SOD1, SON, SORBS1, SPEG, SPTLC2, SRPRB, SRSF5, SSBP2, STAC, STX12, STX7, SUGP2, SYNE1, SYNGR2, TACC3, TARDBP, TBC1D1, TECPR2, TEX2, TFDP2, TK1, TLE5, TM4SF1, TMSB10, TNS1, TOPBP1, TPX2, TRIM9, TRPC1, TRPS1, TSPYL4, TTI2, TTR, UBA7, UBE2G2, USP16, USP39, VAMP2, VIPR1, VPS13D, WASF3, WDR1, WDR43, WDR6, WDR7, WFS1, WNT4, XKR8, YPEL5, YTHDC2, ZBTB40, ZCCHC2

Column: 1756-9966-28-62-S2.xls-Sheet1-Unnamed_5
Caption: extrahepatic cholangiocarcinoma, (b) IHC, and (c) GBC. Ranking was based on FDR values. Table **2**  Additional File 2Gene Expression Changes in Intrahepatic Cholangiocarcinoma  Click here for file
Genes (1720): A2M, AARS1, AASDHPPT, AATF, ABCA8, ABI1, ABI2, ABL1, ABLIM3, ACACB, ACBD3, ACE2, ACKR3, ACP1, ACP2, ACTA2, ACTG1, ACTG2, ACTL6A, ACVR1B, ACY1, ADAM10, ADAMTS1, ADAMTS9, ADCK2, ADCY3, ADD1, ADD3, ADGRA2, ADGRF5, ADGRL2, ADGRL3, ADGRL4, ADH1B, ADIPOQ, ADIPOR1, ADIRF, ADK, ADRA2A, ADRB2, ADRM1, ADSL, ADSS2, AFG2B, AGFG1, AGFG2, AGK, AGPAT1, AGPS, AGR2, AHCY, AHI1, AHNAK, AHR, AIFM1, AIMP2, AK2, AKAP12, AKAP13, AKIRIN1, ALDH1A1, ALDH1A2, ALDH5A1, ALDOA, ALG13, AMACR, AMIGO2, AMT, ANGPT1, ANK2, ANK3, ANKEF1, ANO1, ANP32A, ANXA1, ANXA6, ANXA9, AOC3, AP1S1, AP3S2, APEX1, APH1A, APOC1, APOD, APOH, APOM, APRT, AREG, ARF3, ARFGEF2, ARHGAP15, ARHGAP17, ARHGAP6, ARHGEF15, ARHGEF17, ARHGEF6, ARHGEF7, ARID5B, ARIH2, ARNT2, ASB8, ASPA, ASRGL1, ASXL1, ATF2, ATF3, ATF7IP, ATG12, ATIC, ATL2, ATM, ATP10D, ATP11B, ATP13A3, ATP1A2, ATP1B3, ATP2A3, ATP2B1, ATP2C1, ATP5F1C, ATP5F1D, ATP5F1E, ATP5MC2, ATP5MC3, ATP5MF, ATP5MJ, ATP5PD, ATP6V0B, ATP6V0E1, ATP6V1C1, ATP6V1F, ATP6V1H, ATRN, ATXN7, AUP1, AVIL, AVL9, AZI2, AZIN1, BAAT, BABAM2, BAG6, BANF1, BAX, BCAP31, BCKDHA, BCL2L1, BCL2L2, BCL3, BCL6, BDH2, BDKRB1, BDKRB2, BET1, BEX4, BHLHE40, BIN3, BLCAP, BLOC1S1, BLTP1, BMERB1, BNC2, BOLA2, BPGM, BPHL, BRCC3, BRD2, BRMS1, BTAF1, BTBD2, BTG2, BZW2, C17orf75, C19orf53, C1QBP, C1orf54, C5, C6, C7, C8orf33, CACNA1D, CACNB3, CACYBP, CALCOCO1, CALCRL, CALHM2, CALM1, CALR, CAMSAP1, CANX, CARD8, CARHSP1, CARTPT, CASK, CASKIN2, CASP6, CASP8, CASP9, CAVIN1, CAVIN2, CBFA2T3, CBX3, CBX5, CBX7, CCDC85B, CCL8, CCN1, CCN2, CCNB2, CCND1, CCNL1, CCT3, CCT4, CCT5, CCT6A, CCT7, CCT8, CD248, CD302, CD34, CD36, CD44, CD58, CD81, CD93, CDC34, CDC42EP2, CDC42EP3, CDH19, CDH2, CDH5, CDK16, CDK19, CDK2AP2, CDK4, CDK5, CDK7, CDKN1C, CDO1, CDS2, CEACAM6, CEBPD, CENPU, CEP170B, CEP350, CEP43, CEPT1, CERS2, CES1, CETN2, CFB, CFD, CH25H, CHL1, CHMP2A, CHN1, CHRDL1, CHSY1, CIAO1, CIAPIN1, CIRBP, CITED2, CKAP5, CKS1B, CKS2, CLCC1, CLCF1, CLDN1, CLDN5, CLEC3B, CLIC2, CLIC4, CLK1, CLPTM1, CLPX, CLSTN1, CLTC, CLU, CNN1, CNOT7, CNPY2, CNTNAP2, COA3, COA4, COASY, COBL, COIL, COL13A1, COL14A1, COL15A1, COL16A1, COL21A1, COL4A5, COL4A6, COL6A1, COL6A2, COLEC12, COLGALT2, COMMD3, COMMD4, COMMD9, COPB1, COPE, COPG1, COPS6, COPZ1, COQ9, COX10, COX4I1, COX5B, COX6A1, COX6B1, COX7A1, COX7A2L, COX7B, COX7C, COXFA4, CPA3, CPE, CPNE3, CPSF4, CRCP, CREB3L1, CREM, CRIP2, CRISP3, CRISPLD2, CRNKL1, CRP, CRY1, CRYBG3, CS, CSE1L, CSNK2A1, CSNK2B, CSRP1, CTCF, CTNNAL1, CTNNB1, CTNND1, CTSA, CTSF, CTSG, CTSK, CTTN, CUEDC2, CUL4B, CUL7, CUTA, CUX1, CXCL14, CXCL2, CXCL3, CYBRD1, CYC1, CYCS, CYFIP2, CYRIB, CYTH1, CZIB, DAAM2, DACH1, DAP3, DARS1, DCAF6, DCHS1, DCLK1, DCN, DCP1A, DDA1, DDB1, DDIT4, DDR2, DDX17, DDX18, DDX23, DDX24, DDX41, DDX49, DDX5, DDX56, DECR1, DEDD, DERL1, DERL2, DES, DGUOK, DHCR24, DHFR, DHPS, DHTKD1, DHX30, DHX32, DIXDC1, DKK3, DLC1, DMBT1, DMD, DMPK, DMTN, DNAH3, DNAJB4, DNAJC13, DNAJC7, DNAJC9, DNASE1L1, DNPH1, DOCK9, DOK5, DPH5, DPP3, DPT, DPYSL3, DROSHA, DSP, DTL, DUOX2, DUS4L, DUSP1, DUSP10, DUSP4, DUSP5, DUSP6, DUSP8, DYNC1I2, DYNLRB1, ECD, ECI1, ECM2, ECT2, EDEM2, EDNRB, EEF1A2, EEF1E1, EFCAB14, EFEMP1, EFEMP2, EFNA1, EFNA4, EFNB2, EFS, EGLN1, EGR1, EGR2, EGR3, EHBP1L1, EHD1, EHD2, EHMT2, EIF1, EIF1B, EIF2AK1, EIF2S3, EIF3B, EIF3C, EIF3H, EIF3I, EIF4A1, EIF4EBP1, EIF5B, EIF6, EIPR1, ELAC2, ELAVL1, ELK3, ELN, ELOB, EMCN, EMG1, EMILIN1, EML1, EMP1, EMP3, ENG, ENPEP, ENTREP3, ENY2, EPAS1, EPB41L2, EPHA2, EPHA3, EPM2AIP1, EPRS1, EPS15, EREG, ERG, ERMP1, ERN2, ESR1, ETFB, ETS2, EXOSC4, EXOSC5, F3, F8A1, FABP4, FAF2, FAH, FAHD2A, FAM107A, FAM13A, FAM13B, FAM174C, FAM50A, FANCF, FARSA, FASTK, FAU, FBLN1, FBLN5, FBN1, FBP1, FBXL7, FBXO42, FCER1A, FCGBP, FCHSD2, FDXR, FEN1, FERMT2, FEZ1, FGD6, FGFR1, FGL1, FH, FHIT, FHL1, FHL2, FHL5, FIS1, FKBP1B, FKBP3, FKBP4, FLAD1, FLOT2, FOS, FOSB, FOSL1, FOSL2, FOXC1, FOXF1, FOXF2, FOXN3, FOXO1, FOXO3, FRZB, FSTL1, FUBP1, FXR1, FXYD1, FXYD6, FYCO1, FYN, FZD4, FZD7, G3BP1, G6PC3, GAL3ST1, GALNS, GALNT1, GAMT, GAPDH, GARRE1, GART, GAS1, GAS6, GAS7, GATA2, GATA6, GATD3, GEM, GEMIN6, GFOD1, GGCX, GID8, GINS2, GJA1, GLRX2, GLRX3, GMFB, GMNN, GMPPA, GMPS, GNA11, GNG11, GNG12, GNL3L, GNPAT, GOLGA8A, GOLIM4, GORASP2, GOSR1, GOT2, GPAA1, GPC3, GPI, GPM6B, GPR137B, GPR4, GPRASP1, GPX4, GRB7, GREM1, GRINA, GRK5, GRSF1, GSN, GSTA1, GSTM5, GSTO1, GTF2E1, GTF2H2, GTF3C2, GUSB, H1-2, H2AC18, H2AC25, H2AC6, H2BC12, H2BC12L, H2BC21, H2BC5, H2BC9, H4C3, HACD2, HACD3, HADHB, HARS2, HAX1, HBA2, HBB, HBEGF, HBP1, HCCS, HDGF, HECA, HEG1, HEPH, HGD, HGF, HIVEP2, HK1, HMG20A, HMGB3, HNRNPAB, HNRNPC, HNRNPDL, HNRNPH1, HNRNPH3, HNRNPUL1, HOMER3, HOOK1, HOXB2, HPCAL1, HPN, HPS1, HS3ST1, HSD17B10, HSPA4, HSPA9, HSPB6, HSPB7, HSPD1, HSPE1, HSPG2, HUS1, HYAL2, HYOU1, HYPK, IARS2, ICAM2, ID1, ID3, IDE, IDH2, IER2, IER3IP1, IFI27, IFI44, IFIT2, IFT25, IGBP1, IGF1, IGFBP4, IGFBP6, IGFBP7, IGSF3, IKBKB, IL1R1, IL1R2, IL32, IL6, IL7R, IMMT, IMP3, IMP4, INHBC, INO80B, INPP1, INPP5A, INSIG2, INTS13, INTS15, INTS7, IRF2, ISL1, ISOC2, ITGA6, ITGA7, ITGB3BP, ITGB5, ITIH2, ITM2A, ITPA, ITPKB, ITPR1, ITSN1, IVNS1ABP, JADE3, JAM2, JAM3, JCHAIN, JMJD6, JPT2, JUN, JUNB, JUND, KARS1, KCNE4, KCNJ15, KCNJ8, KCTD12, KCTD3, KDM3B, KDM4A, KIAA0040, KIT, KLC1, KLF10, KLF2, KLF4, KLF9, KLHL18, KLHL24, KPNB1, L1CAM, LAGE3, LAMA2, LAMA4, LAMB2, LAMTOR2, LARP1, LAS1L, LAT2, LDB2, LDHB, LDLR, LEPR, LEPROTL1, LGALS2, LGALS8, LGTN, LHFPL6, LHX6, LIMA1, LIMS2, LMAN2, LMAN2L, LMCD1, LMNA, LMO2, LMO4, LMOD1, LPAR6, LPGAT1, LPIN1, LRIG1, LRP1, LRPPRC, LRRC32, LRRC42, LRRC8D, LSM14A, LSM4, LSR, LTBP4, LTF, LUZP1, LY75, LYPD1, LYPLA1, LYST, M6PR, MAB21L2, MAD1L1, MAD2L1, MADCAM1, MAFF, MAFG, MAL, MALL, MAN1A1, MAN2B1, MAP1B, MAP3K1, MAP3K6, MAP4K3, MAPK3, MAPRE2, MARCHF3, MARCKS, MARK3, MAT2A, MATN2, MCAM, MCAT, MCCC2, MCF2L, MCL1, MCM2, MCM3, MCM4, MCM6, MCTP1, MCTS1, MDH1, MDH2, ME2, MEA1, MED13L, MED7, MEF2C, MEIS1, MELK, MEMO1, MEOX1, METRN, METTL13, METTL18, METTL5, MEX3D, MFAP4, MFAP5, MGAT4B, MGP, MID1, MIF, MIS18A, MKKS, MKNK1, MKRN1, MLF2, MLH3, MLLT11, MLXIP, MMD, MMP1, MMP11, MMP19, MMP2, MMRN1, MMRN2, MMS19, MNX1, MOB1A, MORC2, MORC4, MOSPD1, MOXD1, MPHOSPH8, MPRIP, MPV17, MRC2, MREG, MRGBP, MRM2, MRPL12, MRPL13, MRPL15, MRPL17, MRPL19, MRPL2, MRPL22, MRPL23, MRPL24, MRPL34, MRPL35, MRPL4, MRPL40, MRPL58, MRPL9, MRPS10, MRPS12, MRPS14, MRPS15, MRPS16, MRPS17, MRPS18A, MRPS18B, MRPS27, MRPS30, MRPS33, MRPS34, MRPS35, MRPS7, MRS2, MSH2, MSH6, MSX1, MT2A, MTA1, MTCH2, MTHFD1, MTHFS, MTIF2, MTMR1, MTMR4, MTX1, MUC1, MUC3A, MUC5B, MUC6, MYC, MYCBP2, MYCT1, MYDGF, MYG1, MYH10, MYH11, MYL9, MYLK, MYO9A, MYOM1, MYOT, NAA10, NAA16, NACA, NAP1L2, NAP1L3, NARS1, NAV2, NBL1, NBN, NCBP2, NCOA6, NCOR2, NCSTN, NDEL1, NDN, NDRG3, NDUFA1, NDUFA13, NDUFA2, NDUFA3, NDUFA7, NDUFA9, NDUFB11, NDUFB4, NDUFB5, NDUFS1, NDUFS2, NDUFS3, NDUFS4, NDUFS5, NDUFS6, NDUFS7, NDUFS8, NDUFV2, NECAB3, NEDD9, NELFE, NET1, NFASC, NFATC1, NFE2L3, NFKBIA, NFYA, NFYC, NHP2, NIBAN1, NID1, NIF3L1, NIPSNAP1, NISCH, NIT2, NKTR, NLK, NME1, NME2, NNT, NONO, NOP56, NOTCH4, NOVA1, NPAT, NPDC1, NPM1, NPM3, NPR2, NPRL3, NPY, NR2F1, NR2F6, NR3C2, NR4A1, NR4A2, NR4A3, NR5A2, NRAS, NRCAM, NRN1, NSFL1C, NSUN5, NTAQ1, NTRK2, NUDT1, NUDT3, NUDT4, NUP62, NUP88, NUSAP1, NUTF2, NXF1, NXF3, NXT2, NYNRIN, OARD1, OAT, OCLN, OCRL, OGN, OLA1, OLFML1, OMD, OPHN1, OPLAH, OPN3, ORC4, ORC5, OSR2, OTUB1, OXTR, PABPC4, PAFAH1B3, PAICS, PAIP1, PAK2, PALM, PALM2AKAP2, PALMD, PAM, PAMR1, PARD3, PARM1, PARP1, PAWR, PBRM1, PBX1, PBX2, PCBD1, PCBP2, PCDH17, PCDH9, PCGF1, PCGF3, PCLAF, PCNA, PCOLCE, PCSK5, PCSK6, PCTP, PDAP1, PDCD5, PDE2A, PDE4DIP, PDGFRB, PDGFRL, PDHA1, PDIA3, PDIA4, PDIA6, PDK4, PDLIM1, PDLIM3, PDPN, PDS5A, PDZRN3, PECAM1, PEG3, PER1, PER2, PER3, PEX12, PEX16, PEX19, PFAS, PFDN2, PFDN4, PFDN6, PFN1, PGBD5, PGLS, PHB1, PHB2, PHF2, PHLDA1, PHLDB1, PIAS4, PIEZO2, PIGC, PIGR, PIK3CB, PIK3R3, PIN4, PIP4K2C, PITPNC1, PKD1, PKM, PKN1, PLA1A, PLAGL1, PLAT, PLAUR, PLCB4, PLEKHM1, PLN, PLOD3, PLP1, PLPP3, PLPPR4, PLVAP, PMP2, PMP22, PMS2, PMVK, PNISR, PNKP, PNPO, PNRC2, POLD2, POLD4, POLDIP2, POLR2A, POLR2I, POLR2J, POLR2J2, POLR3B, POLR3C, PON2, POP4, POP7, PPAT, PPIA, PPIB, PPID, PPIF, PPM1B, PPM1F, PPM1G, PPOX, PPP1CA, PPP1R10, PPP1R12B, PPP1R13L, PPP1R14B, PPP1R15A, PPP2R2B, PPP3CC, PPP4C, PPT2, PQBP1, PRCC, PRCP, PRDM2, PRDX2, PRDX6, PRICKLE4, PRKAG1, PRKAR2B, PRKCH, PRKCSH, PRKDC, PRKX, PROX1, PRPF6, PRUNE2, PSENEN, PSMA7, PSMB2, PSMB3, PSMB4, PSMC2, PSMD11, PSMD12, PSMD14, PSMD3, PSMD4, PSME3, PSMF1, PSMG2, PSPH, PTER, PTGDS, PTGER2, PTGER3, PTGER4, PTGIS, PTGS2, PTN, PTOV1, PTPN9, PTPRB, PTPRF, PTPRN2, PTRH2, PTTG1, PUF60, PUS3, PYCARD, QKI, QTRT2, RAB17, RAB2A, RAB8A, RABGAP1, RABGAP1L, RABGGTB, RACGAP1, RACK1, RAD23A, RAD50, RAE1, RAI2, RALGAPA1, RALGDS, RALY, RAMP3, RANBP1, RANBP17, RANGAP1, RAP2C, RASIP1, RASL12, RASSF1, RASSF2, RB1CC1, RBBP4, RBCK1, RBFA, RBKS, RBM34, RBM39, RBM5, RBM6, RBM8A, RBMX2, RCAN1, RCAN2, RCBTB2, RECK, REEP1, RELN, REPIN1, RETREG2, REV3L, RFC2, RFC4, RFC5, RFWD3, RGCC, RGS14, RGS2, RHOB, RHOT1, RIPK1, RMDN1, RNASE1, RNASEH2A, RNF113A, RNF121, RNF14, RNF187, RNF19A, RNF44, RNMT, RPE, RPL10L, RPL13A, RPL17, RPL26L1, RPL27, RPL28, RPL36, RPL37, RPL38, RPL4, RPL8, RPN1, RPP21, RPP30, RPRD1A, RPS10, RPS15, RPS16, RPS17, RPS18, RPS19, RPS21, RPS5, RPS6, RPS6KA2, RPS7, RRAS2, RRM2, RSL1D1, RSRP1, RTCA, RUFY3, RUNX1T1, RUVBL2, RWDD2B, RXRA, RYBP, S100A8, S100B, SAC3D1, SACM1L, SAMD4A, SASH1, SATB2, SCAND1, SCARA3, SCD5, SCG2, SCLY, SCNN1A, SCRG1, SCTR, SCUBE2, SDAD1, SDHC, SEC11A, SEC14L1, SEC23B, SEC61A1, SEC61G, SELENBP1, SELENOW, SELP, SEMA3F, SEMA3G, SEMA4A, SEPHS2, SERPINF1, SETBP1, SETD3, SF1, SF3A2, SF3B4, SFPQ, SFRP1, SFXN1, SGCD, SGK1, SGPL1, SGSM2, SGSM3, SH3BP5, SH3PXD2A, SHANK2, SHMT2, SHTN1, SIL1, SIN3B, SINHCAF, SIRPA, SIRT1, SKI, SKP1, SLC12A8, SLC16A5, SLC19A1, SLC19A2, SLC25A11, SLC25A36, SLC25A6, SLC27A2, SLC2A3, SLC33A1, SLC35B1, SLC35F6, SLC38A1, SLC39A1, SLC39A6, SLC44A4, SLC4A1AP, SLC4A2, SLC4A4, SLC4A7, SLC5A1, SLC6A20, SLCO2A1, SLCO3A1, SLIT2, SLIT3, SLK, SMAD2, SMARCA2, SMARCA4, SMARCAL1, SMARCE1, SMC3, SMC4, SMC5, SMG7, SMYD2, SNAI1, SNAPC5, SNCA, SND1, SNED1, SNF8, SNRK, SNRNP25, SNRNP27, SNRPA, SNRPB, SNRPB2, SNRPC, SNRPD1, SNRPD2, SNRPE, SNRPG, SNTB2, SNUPN, SNX10, SNX27, SOCS2, SOCS3, SOD3, SOX17, SOX18, SOX4, SPARC, SPARCL1, SPART, SPATS2, SPEN, SPG21, SPINK5, SPON1, SPR, SPRY1, SPRY2, SPTBN1, SRD5A1, SRF, SRP72, SRPK2, SRPX, SRSF5, SRSF7, SSBP1, SSPN, SSR1, SSR2, SSR3, ST8SIA3, STAMBP, STARD13, STARD7, STAT1, STAU2, STEAP1, STEAP3, STIP1, STK38L, STOML1, STON1, STX10, STX1A, STX6, STXBP1, STXBP2, SULT1A2, SUMO1, SUMO2, SUPT4H1, SUPV3L1, SVEP1, SYDE1, SYNCRIP, SYNE1, SYNE3, SYNM, SYT11, SYT13, TAF10, TAF4, TAF7, TAGLN, TARS1, TARS2, TBC1D1, TBC1D22A, TBC1D4, TBCE, TBX3, TCF21, TCF4, TCIM, TCN1, TCP1, TEK, TENT5A, TFB2M, TFF1, TFF2, TFF3, TFPI, TGFB1I1, TGFB2, TGFB3, TGFBR2, TGFBR3, THAP12, THBD, THBS1, THBS4, TIAM1, TIE1, TIMM10, TIMM13, TIMM17B, TIMM23, TIMM9, TIMP3, TINF2, TIPARP, TLE1, TLE2, TLE4, TM7SF3, TM9SF4, TMCC1, TMCO1, TMED9, TMEM132A, TMEM147, TMEM183A, TMEM185B, TMEM186, TMEM187, TMEM204, TMEM208, TMEM258, TMEM33, TMEM47, TMOD1, TMPO, TMSB10, TNFAIP3, TNFSF10, TNK2, TNPO3, TNS2, TNXB, TOB2, TOMM22, TOMM70, TOP2A, TOPBP1, TP53, TPD52L2, TPI1, TPM2, TPM4, TPSAB1, TPSB2, TPST2, TRAK1, TRAM1, TRAP1, TRAPPC2, TRIB1, TRIB3, TRIM22, TRIM24, TRPC1, TRPS1, TSC22D1, TSC22D3, TSFM, TSPAN13, TSPAN15, TSPAN7, TSPAN9, TSPYL2, TTC3, TTI1, TUBB, TUSC3, TXNL1, TXNL4A, TXNL4B, TYMS, UBA52, UBAP2, UBAP2L, UBD, UBE2C, UBE2D2, UBE2G1, UBE2G2, UBE2L3, UBE2M, UBE2Q1, UBE3C, UBL4A, UBL5, UBR4, UCHL5, UEVLD, UFC1, UMPS, UQCC1, UQCR10, UQCRB, UQCRH, UROS, USE1, USP1, USP10, USP12, USP14, USP3, USP32, USP36, USP39, USP9X, UTP14A, UTP25, UXS1, UXT, VAMP2, VAMP3, VAMP8, VAPB, VARS1, VBP1, VCL, VDAC1, VEGFD, VIM, VIP, VIPAS39, VPS11, VPS13A, VPS13D, VPS28, VPS35, VPS72, VWA1, VWF, WASF2, WDR12, WDR13, WDR3, WDR55, WDR6, WDR7, WDTC1, WEE1, WFDC1, WIPI2, WLS, WNT5A, WSB1, XKR8, XRCC1, XRCC5, YARS1, YARS2, YIPF2, YIPF3, YTHDF1, ZBTB16, ZC3H12A, ZCCHC24, ZDHHC17, ZEB1, ZEB2, ZFAND3, ZFAND5, ZFAND6, ZFHX4, ZFP36, ZFP36L2, ZFP64, ZFR, ZNF106, ZNF12, ZNF124, ZNF146, ZNF165, ZNF195, ZNF207, ZNF277, ZNF281, ZNF292, ZNF331, ZNF423, ZNF467, ZNF623, ZNF652, ZNF83, ZNHIT1, ZNHIT3, ZSCAN18, ZWINT

Column: 1756-9966-28-62.nxml--Gene_Symbol
Caption: investigated the gene expression changes in regions of the genome for which greater than **4**  Selected changes in gene expression in commonly amplified or deleted regions of the genome for all biliary tract cancer specimensIMP-3IGFBP3TRIP13RAE1BZW2ORC5LRPS21OSBPL3RALADOK5CD36ABCB1IL6MYL9SLC13A1PTGISSLC26A3PLNOGNAKAP12FOSFBLN5ITPR1PDZRN3TU3ASERPINA5CLEC3BTPM2DLK1RPS6KA2PLAGL1RECKAMTTCF21KLF9SGKNBL1MAN1A1TGFBR2
Genes (38): ABCB1, AKAP12, AMT, BZW2, CD36, CLEC3B, DLK1, DOK5, FAM107A, FBLN5, FOS, IGFBP3, IL6, ITPR1, KLF9, MAN1A1, MYL9, NBL1, OGN, ORC5, OSBPL3, PDZRN3, PLAGL1, PLN, PTGIS, RAE1, RALA, RECK, RPS21, RPS6KA2, SERPINA5, SGK1, SLC13A1, SLC26A3, TCF21, TGFBR2, TPM2, TRIP13
